Paper: PMC7820276
Source: Rummagene, which extracts columns of genes from supplementary tables. Genes are given as human symbols even where the study used another organism, and not in the table's order.

Column: 41598_2021_81244_MOESM1_ESM.docx-0-Antibody_name
Caption: expression of a human MSC-specific positive marker (Cd44 or Cd90) and a negative marker (Cd34)**1**  Supplementary Information
Genes (5): CD80, CD8A, IL10, MRC1, PCNA
